Paper: PMC7996267
Gene lists read by software from the paper's tables and supplementary files (Rummagene). Names were converted to human gene symbols, whatever the organism studied; row order is not kept.

Column: metabolites-11-00132.nxml--MMP_No
Caption: action. It was the basis for distinguishing several subclasses of these enzymes in the **Table 1**  Subtypes of MMPs and ADAMTS and their main substrates [40,46,47,48]MMP-1MMP-8MMP-13MMP-2MMP-9MMP-3MMP-10MMP-11MMP-7MMP-26MMP-14MMP-15MMP-16MMP-17MMP-24MMP-25MMP-12MMP-18MMP-19MMP-21MMP-27ADAMTS No.ADAMTS1ADAMTS 4ADAMTS 5,ADAMTS 8,ADAMTS 9,ADAMTS 15,ADAMTS 20ADAMTS2,ADAMTS3,ADAMTS14ADAMTS7,12ADAMTS13ADAMTS6,10,16,17,18,19
Genes (18): ADAMTS1 ADAMTS13 ADAMTS14 MMP10 MMP12 MMP13 MMP14 MMP15 MMP16 MMP17 MMP2 MMP24 MMP26 MMP27 MMP3 MMP7 MMP8 MMP9
